Paper: PMC9081490
Gene lists read by software from the paper's tables and supplementary files (Rummagene). Names were converted to human gene symbols, whatever the organism studied; row order is not kept.

Column: JEV2-11-e12210-s010.xlsx-1248_expressed_uEVs_specific_to_prostate-gene_name; JEV2-11-e12210-s010.xlsx-1248_upregulated_kidney_vs_prostate_specific_to_prostate-gene_name; JEV2-11-e12210-s010.xlsx-1248_upregulated_urinary_bladder_vs_prostate_specific_to_prostate-gene_name
Caption: Supporting Information  Click here for additional data file
Genes (900): PCBP4, ZNF502, KCND3, DCAF12L2, H2AC25, PHKA1, KLK4, SERHL2, NEIL1, MYSM1, SNRPA, MESP1, VIPR1, GFPT1, SNRPA1, NWD1, LPAR3, HMGCS1, ATP2C2, LSAMP, BICDL2, P2RY1, MYDGF, TBL1Y, C8orf34, C17orf67, H2BC11, DVL2, ASAP3, PLEKHH3, KCNC2, SYNGR2, SLC35F2, STARD4, SLC35A3, PLPP1, TRNT1, IDI1, MYH3, CASZ1, TMEM8B, LIN7B, EPHB6, ANKH, ZNF765, SPIN3, E4F1, GLO1, ZNF563, PDE5A, IGSF5, DEFB132, ARHGEF4, TRIM36, PGM3, CHAF1B, RTN1, SOCS2, PRAC1, PPP3CA, LIG3, GABBR1, ARG2, AMOTL1, BRINP3, CD177, CABP4, ANXA3, SYTL4, ABCC4, STXBP6, ZNF662, ENHO, MALT1, RNASET2, SETMAR, COQ7, CTNNBIP1, WDR6, GTF2IRD2, CADPS, CHRNA2, CCN3, NCAM2, MAGED4, SHROOM1, REXO5, OVOL2, TTC14, VSTM2L, PDE9A, CHST9, ADAM22, TMEM87A, QRICH2, KRTCAP3, PIGM, SNPH, SH3BGRL2, ZNF594, DNASE2B, TTC12, EIF2B4, FOLH1, CSGALNACT1, H3-7, PTOV1, EPDR1, SP8, CFC1, TCEAL4, OLFM2, RFESD, TGM4, KIF1A, DAB1, NXPH4, MYL5, RAMP1, CABCOCO1, EPM2AIP1, TSPOAP1, STAC3, ALDH1A3, LUZP2, KLK11, NOL3, HOXB13, KRT23, EFS, RAVER2, DEGS1, TPD52, TRIM7, PKD1, INSIG1, NOTCH2NLC, DPY19L3, TCEAL2, WHRN, RAB6D, TMEM220, USP14, COG3, SV2B, CDK5RAP3, SREBF1, NKAIN1, KLK2, TMEM87B, SRSF5, KLHL23, PLXNA3, RFPL2, RAB26, PRDM5, LRRC14, PLPP5, ZBED8, PLEKHH1, FADS2, SLCO5A1, FAM13C, PAK1IP1, SLC26A2, GNMT, OR51E1, ORM2, ELOVL2, SLC7A2, LRRC24, SYNGR1, H2AJ, NPDC1, CHPF, WBP1, NFIX, NUDT10, LDLRAD3, TMEM134, PHF21B, FAM111A, OSR2, OAZ3, CREBZF, GYG2, CLXN, MAGED2, GLRX2, H2BC5, BHLHA15, LDLR, ANO1, STXBP5L, CFAP69, RASD2, LGALSL, ALOX15B, MSMO1, PEBP4, CBS, PAX9, MUC3A, KIF5C, SLC45A3, ZNF525, ELK4, MEAF6, RLN1, HOXD13, ZNF841, KHDC4, OSBPL5, UVSSA, HSD17B6, SYT1, WNT5B, SLC27A1, BAIAP2L1, HYPK, HOMER2, KIF7, CSAD, SYT16, C9orf152, AJM1, CACNB1, CPSF1, MSI1, TFPT, PRRT1B, SERPINB11, SC5D, NPTXR, HOXA13, CDC42EP3, ZNF419, THUMPD1, JAKMIP1, SEC11C, POTEH, HSF4, HEMK1, AKAP17A, EFNA4, GMPPB, KAZALD1, H4C8, ELOVL7, TRPS1, MICALL2, DDX39B, CDK19, CPAMD8, DOCK3, PEX11A, KLC1, LRRC26, CRISPLD1, PKP1, CYB561, ADAMTSL1, UNKL, SNAP91, MAP2, PLPPR2, ARRDC1, MSMB, SRRM1, TRPM4, GPD1L, RIC3, RNF39, RORB, NEU3, MAGEH1, RUSF1, MIA3, POTEI, LTF, ZG16B, SHLD3, ANKRD37, TXNDC16, AXIN2, BMPR1B, SOX2, TSC22D3, ABHD11, LUC7L3, PASK, EWSR1, WNK2, ARFGEF3, HEBP2, ACAT2, CDO1, ENTPD6, GNG4, CFD, RHBDD3, CLDN3, ZNF432, EBF4, ZNF226, ANKRD36, ASTN2, TCAF1, ARGLU1, SCML1, ACSL3, SIRAL2, SLC75A1, ANKRD34A, BBS4, ENGASE, SLC36A1, ZNF532, ATP8A1, PRKG2, BNIPL, FADS1, ZNF613, DHCR24, PRDM8, PPP2R3B, PAQR4, PNN, ARHGEF26, FOXO6, SPON2, PKNOX2, FRMPD3, ARMCX5, USP43, MEIS2, MIMS2, ZNF239, KMT5A, ADPRM, GOLGA8N, ANKRD39, SUGP2, DACT2, KDM4B, IL17RC, SOX9, NPY4R, TTC39A, ADHFE1, ICA1L, SDK2, LONP2, FBXL8, CHRM1, CAMK2B, DMRTC1, VEGFA, GK5, CADM2, DNAH8, NKTR, CIMAP3, SNRNP70, SQLE, PHLDB3, PHKA2, ZNF649, THSD4, MAPK8IP3, NBPF8, FEV, GARNL3, ADCY2, TMEM121B, AFF3, RWDD2A, PAGR1, FCN2, FAAH, ANG, PDLIM5, GADD45G, PRPF39, CHADL, SLC39A10, CWH43, CCDC74B, IGFBP2, PDIA3, KLK3, PDZD4, SMOX, ANGPT1, ZFX, NTNG2, ZNF311, NME4, MT1M, C20orf96, PRAC2, NOL12, NANS, GPSM1, TENM1, H3C6, SHISA6, RAB6C, ABHD1, LMAN1L, OPHN1, CAB39L, HID1, NHLRC2, CCDC183, EME2, THUMPD2, POLN, POTEE, SHISA9, ENTPD2, ANKZF1, SIX1, INO80E, TIGD7, GRHL2, CENPX, SOAT1, SMCO4, MEGF6, DAPL1, QTGAL, POTEJ, SLC25A18, TMEM234, PI15, ATAD3B, CENPN, JAKMIP3, TFF3, NKX3-1, C1orf116, SHC2, CFAP44, PTPRT, CCDC86, ZNF491, ACSM1, PLA2G6, PXMP4, STK39, CTNND2, NDRG3, TTLL12, FGF13, ZNF674, NPIPA5, SFTPA2, PMEPA1, SLC22A17, SGSM3, SPOCK1, LDLRAP1, KCNN4, SALL4, GSTA4, ARHGAP6, ZNF677, ANK1, PABPC1L2B, C9orf72, FBF1, FHDC1, APELA, POTEM, CLGN, ZNF233, PDE8B, COMMD3, GLMP, TINCR, SYT7, PODXL2, EPN3, ENDOD1, OTX1, THOP1, ZNF83, PPP1R13L, FRAT1, ARFGAP3, RCOR3, TBX3, GCNT1, ZNF789, TTC6, ACP3, OPRK1, ADPGK, GNE, EVX1, TRIM3, NECAB3, LRP3, PICK1, BASP1, SAP30, ADGRG2, EEF2K, RGMB, SLC44A4, CYP39A1, SLC37A1, MED12L, SIDT2, SYT17, C6orf132, PSRC1, ZNF577, STARD3NL, DBF4B, KCTD13, RNF43, CIMAP1B, ZNF514, FZD3, ERGIC1, H1-2, RNF103, LENG8, CPE, TACC2, RIMS1, ZNF875, RNF41, PYROXD2, NPHP3, ZNF280B, ZNF660, NBL1, GALNT3, MTHFD2L, ZNF692, ANKRD35, SEPTIN3, H2BC12, GPRASP1, SPOCK3, STYK1, LIMCH1, STEAP4, TNK2, TMEM254, H2BC18, GREB1, RBBP8NL, LTBP4, MAB21L1, TDRKH, AMD1, ANKAR, FLVCR1, MIPOL1, SMIM31, CDH1, GOLGA6L10, TMEFF2, METAP1D, SMAD9, RANBP17, POTEG, NUDT11, ARHGEF38, EYA2, H2AC6, TLCD5, TRIM45, PYCR1, GTF3C1, TRPV6, TBC1D8, MYBPC1, ANO4, SLC4A3, ZDHHC8, ANO7, FOXA1, HEXD, ZNF473, MICOS10-NBL1, TRIB3, ZNF774, ELOVL5, ZMAT1, TSC22D1, RAB3B, YIPF1, HSD17B7, DSC2, AADAT, BIK, RABEP2, PIDD1, SPDEF, ZNF418, H2AC8, SPICE1, ZNF404, C4orf50, STEAP2, CCDC136, MON1B, H4C16, SLC25A37, CD9, NUPR1, GALNTL6, TMEM79, GOLGA6L4, TSPAN8, DTX3, SIMC1, LSS, MTERF4, TESK2, ZNF334, GREB1L, SLC25A21, LRATD1, NEB, UNC80, SPATC1L, PLPP6, NISCH, HLCS, GMPR, SIN3B, DOP1B, PHLDA2, KCNJ11, SGSM2, CACNA2D2, SEC22C, CCDC125, PLA2G4D, DLGAP1, PDIA5, DBI, MTA1, VWA1, BEND4, CLUL1, SLC9A7, MPPED2, RLN2, TARBP1, ELAPOR1, EFCAB12, AZGP1, JMJD7-PLA2G4B, DIP2A, CDC42EP5, CHD1L, NUMA1, CCK, DLEC1, HMG20B, TCEAL3, ZNF615, STEAP1, SLC25A27, ROBO3, ARMCX4, SACK1E, CRACR2B, FBXO25, RAB27B, IRS2, FAM221A, GPC1, PDGFA, AHI1, RAB3D, PDE11A, NPY, CREB3L4, PRRT3, CCDC159, SLC15A2, PTN, SCGN, SAMD13, COL9A2, PACSIN3, GCNT2, MYO5C, GABRG3, SLC2A12, SEZ6L2, VANGL2, FLNB, SIX4, TTN, RDH11, APPL2, RAB4A, PPFIA3, RPL36A, CANT1, ATP2C1, ZNF589, SH3RF2, AGTRAP, LRCH2, CHTF18, SLC18A2, RAB27A, TLE2, GUCY1A1, TRIM52, GALNT7, NIPAL3, ZNF350, ANTXR2, PPP2R2C, PWWP3B, SCD, NKD1, ACACA, VMAC, EML5, CD38, SLC22A3, LONRF2, TMED3, KIFC2, NCMAP, PNPLA7, FAM135A, H4C5, KCNK3, AR, CKB, PTP4A3, CARD14, H2BC21, PPP1R1B, PM20D2, B4GALT6, CHKA, MATCAP1, PTPRF, ZNF761, DPYSL4, EPHB3, SLC39A6, LUC7L2, HERPUD1, SANBR, RHBDF1, DHRS7, CDYL2, DHPS, PABPC4L, ALKBH6, MB, SYTL1, CLHC1, ZNF614, NEFH, TNK1, TMEM268, NCAPD3, PLD6, CCDC122, PNISR, CORO1B, SYBU, RECQL4, ZNF559-ZNF177, ZNF75D, GOLM1, RTN4RL1, TRPM8, MBOAT2, XRCC3, HOXA10, GSTM2, NAAA, ZBTB42, LRIG1, PRIM2, NRBP2, PDLIM4, TGFB2, NOTCH2NLB, KCTD3, ZNF813, CBFA2T2, VPS37C, RNF227, GOLGA6L9, MLPH, TSPO, MAZ, VSIG10L, USP54, MIOS, TMC5, RSRP1, RPL36, RIMS2, TMSB15A, CACNG4, TTC32, ANKRD36B, GCSAML, CCDC14, SERINC5, DGKE, SP5, EPHA10, CPNE4, SELENOM, TRIM58, ZNF827, HES1, SULT2B1, ST6GALNAC1, LPAR2, PTPRN2, CFAP92, TBX1, RAD9A, SPOUT1, OR51E2, MSTO1, SEC14L2, ANOS1, ZRANB2, FASN, AARSD1, IRX4, DMXL1, SLC2A10, ZNF185, C22orf42, IFT27, MTARC1, CSKMT, TSPYL2, SLC39A7, RGS11, TMEM141, STX19, ARHGEF37, H2BC15, GATA2, HMGXB3, ZBTB47, KMT5C, RGS7BP, PABPN1, ZNF667, LENG9, ADRB1, FAM110A, SAPCD2, PYGO1, IZUMO4, CLASRP, TMPRSS2, CDAN1, RASEF, PDCD6, ENTREP1, SYNE4, ARMCX1, ARFIP2, PABPC1L2A, FDFT1, RCAN3, GLB1L3, DAPK2, P4HB, CDC50B, LRRFIP2, PELI3, CNTNAP2, CUX2, SLC30A4, EPHA5, KIF22, CAMK1, PHOSPHO2, SLC12A2, FOXP1, ATAT1, PSEN2, TMEM184A

Column: JEV2-11-e12210-s001.xlsx-sig_diff_FFPE_T_vs_urines_T-circ_gene_name
Caption: in uEVs and tumours. Differential expression analyses on the whole transcriptome (Extended Data Figure **4**)  Supporting Information  Click here for additional data file
Genes (235): SLAIN2, RNF168, CAPRIN1, CWC27, PAK1IP1, RMDN3, EMB, ZNF83, TERF2, HIPK2, BRD10, YY1AP1, SPIDR, PTK2, PDIA4, EMC2, ZNF778, DNAJC3, ABCC4, GNB1, SIPA1L3, BBX, ARHGEF12, KDM4B, LRCH1, VMP1, RBM33, EXOC6B, ATRX, PIK3C3, MITD1, EPS15, ANKRD17, ICE2, HIPK3, BDP1, SLC44A4, ZNF766, NCOA2, RAB1A, ARHGAP12, LDLRAD3, MORC3, STAM, RAB23, SMARCA5, ZNF609, RPS6KC1, KRABD5, MAN1A2, AFDN, COX5A, ATP5F1C, PARG, FTO, TFDP2, GON4L, LRCH3, PSMA7, ABHD2, YPEL2, DAP3, PATJ, CHD6, ZNF148, NBPF1, EPHA5, RAB2A, PTPN13, ZNF532, UBXN4, DYNC1LI1, AMD1, NIPBL, CRYBG1, SCMH1, DNAI4, LZIC, UBE3A, SNRNP70, ICA1, MED13L, MAP7, FNDC3B, GOLGA1, TASOR2, NUCKS1, CCDC9, ZNF91, GOLPH3, FCHO2, GDI2, LINS1, TUT7, GOLM2, ZFY, UBAP2, PDLIM5, DEK, BMPR2, TJP1, MIB1, FBXW7, CLPX, PAIP2, ANKH, NPM1, CRPPA, CDYL, ERBIN, NEDD4L, BPTF, CDK14, USP25, UBE2Q2, ZNF827, KMT2E, CLNS1A, MAML3, ESRP1, GIGYF2, RNF214, RALBP1, NUDC, FAM120A, SEC62, VPS13D, SDF4, SUMF1, CREB3L1, ZC3H13, RBM39, FBXO9, PDHX, PRIM2, EML5, PNN, LCOR, SETD3, UXS1, OPHN1, PHF21A, PSME3IP1, SMARCC1, MGA, ZNF680, SMAD2, PHC3, BACH1, RERE, FAM13B, DOCK1, C1orf116, VAPB, SLTM, FANCL, PDXDC1, ECPAS, CBFA2T2, ZNF430, ARHGAP6, PUM1, ZMYM4, PRUNE2, ACACA, DYNC2I1, CEP350, ZKSCAN1, AFF3, GARNL3, LIFR, RBM6, SEC11A, ASH1L, XPO1, PALS1, PLEKHM3, SUZ12, PAPOLA, RIMS2, RIMS1, STK39, N4BP2L2, UNC13B, ZFAND6, FAF1, HNRNPM, RSRC1, SAFB2, CDYL2, PARD3, TMED2, CGNL1, ATXN1, DDI2, SLC4A4, EIF3J, RBM23, RCAN3, TXNDC16, TAOK3, ATXN2, PCMTD1, CUX1, PTGR1, PLOD2, PHF8, SLC45A4, UBXN7, CEP70, SFMBT2, TNFRSF19, RHOBTB3, TTC6, ELK4, MIER1, FUNDC1, SUPT5H, GSE1, TNPO3, KPNA5, PRDM2, BANP, VAMP3, ZC3H6, CCDC66, LPAR3, BMPR1B, GRHL2, ARID1A, RAB6A, RPRD1A, ACAP2, DDX3Y, TMPRSS2
